Paper: PMC11029988
Source: Rummagene, which extracts columns of genes from supplementary tables. Genes are given as human symbols even where the study used another organism, and not in the table's order.

Column: medi-103-e37727.nxml-Table_2-Name
Genes (8): AKT1, IL6, JUN, MAPK1, MAPK14, RELA, TNF, TP53
